Paper: PMC13589502
Gene lists read by software from the paper's tables and supplementary files (Rummagene). Names were converted to human gene symbols, whatever the organism studied; row order is not kept.

Column: mmc4.csv--Unnamed_1
Genes (28): ATM, BCL2, CD14, CD163, CD274, CD34, CD38, CD4, CD40, CD44, CD68, CD8A, CR2, ENTPD1, GATA3, HLA-A, HLA-E, ICOS, IDO1, LAG3, MPO, PCNA, PECAM1, PTPRC, THBD, TIGIT, TP63, VSIR

Column: mmc8.csv--Unnamed_2
Genes (58): BLK, CBLB, CCL5, CCR7, CD19, CD2, CD27, CD274, CD3D, CD3E, CD48, CD8A, CIITA, CXCL10, CXCL11, CXCL13, CXCL9, CXCR6, DUT, EOMES, FCRL2, FOXO1, FYB1, GPR18, GZMA, GZMB, GZMK, HLA-B, HLA-DOA, HLA-DRA, HLA-E, HLA-G, IDO1, IFIH1, IFNG, IKZF4, IL2RG, LAG3, LAMP3, MGMT, MS4A1, NFKBIA, NKG7, PNOC, POLH, PSMB9, RAD1, RAD17, SAMHD1, SPIB, STAT1, TAGAP, TAP1, TBX21, TCL1A, TNFRSF17, TYMS, YWHAG

Column: mmc15.csv--Unnamed_2
Genes (170): ABL1, AKT1, ALK, APC, ARID1A, ARID2, ASXL1, ATM, ATR, ATRX, AXL, B2M, BAP1, BCOR, BCORL1, BIRC3, BLM, BRAF, BRCA1, BRCA2, BTK, CALR, CBL, CBLB, CCND1, CCND2, CCND3, CCNE1, CD274, CDH1, CDK12, CDK4, CDK6, CDKN2A, CEBPA, CHEK1, CHEK2, CSF1R, CSF3R, CTCF, CTNNA1, CTNNB1, CUX1, CXCR4, DAXX, DDR2, DDX3X, DDX41, DICER1, DNMT3A, EGFR, ELOC, EP300, EPHA3, EPHA5, ERBB2, ERBB3, ERBB4, ERCC3, ESR1, ETV6, EZH2, FANCA, FAT3, FBXW7, FGFR1, FGFR2, FGFR3, FH, FLT3, FOXL2, GATA1, GATA2, GNA11, GNAQ, GNAS, GRIN2A, H3-3A, H3C2, H3C3, HNF1A, HRAS, IDH1, IDH2, IKZF1, ITPKB, JAK2, JAK3, KDM6A, KDR, KEAP1, KIT, KMT2A, KRAS, MAP2K1, MAPK1, MDM2, MEN1, MET, MLH1, MLH3, MPL, MRE11, MSH2, MSH6, MTOR, MYC, MYCN, MYD88, NBN, NF1, NF2, NFE2L2, NOTCH1, NOTCH2, NPM1, NRAS, NTRK1, NTRK2, NTRK3, PALB2, PAX5, PBRM1, PDGFRA, PDGFRB, PHF6, PIK3CA, PIK3CB, PIK3R1, PLCG2, POLE, POT1, PPP2R1A, PTCH1, PTEN, PTPN11, RAD21, RAD50, RAD51, RB1, RET, ROS1, RUNX1, SDHB, SDHC, SDHD, SETBP1, SETD2, SF3B1, SMAD4, SMARCB1, SMC1A, SMC3, SMO, SRC, SRSF2, STAG2, STAT3, STAT5B, STK11, TERT, TET2, TP53, TRAF7, TSC1, TSC2, U2AF1, VHL, WT1, ZRSR2
